Paper: PMC12737547
Source: Rummagene, which extracts columns of genes from supplementary tables. Genes are given as human symbols even where the study used another organism, and not in the table's order.

Column: viruses-17-01638.nxml-Table_2-Symbol
Genes (21): AIMP1 BTN3A3 CD200R1L CEACAM19 CRLF2 CSF3R EPO FGB GPR37 HHIP HRG IL12RB1 IL15 KLRB1 LBP LRFN2 LRFN5 PTPRT RPS6KB1 SLAMF1 TMC1

Column: viruses-17-01638.nxml-Table_3-Protein
Genes (5): BTN3A3 CSF3R HRG ICAM1 LBP
